Paper: PMC7417535
Source: Rummagene, which extracts columns of genes from supplementary tables. Genes are given as human symbols even where the study used another organism, and not in the table's order.

Column: 41598_2020_Article_70351.nxml--Gene
Caption: A total of **1**  Genotype and allele frequencies of 132 metastatic colorectal cancer patientsW/WABCB1c.3435C > T (rs1045642)ABCC2ABCG2CYP3A4*18 (c.878 T > C, rs28371759)CYP3A5DPYD*5 (c.1627A > G, rs1801159)c.1774C > T (rs59086055)UGT1A1*6 (c.211G > A, rs4148323)
Genes (7): ABCB1, ABCC2, ABCG2, CYP3A4, CYP3A5, DPYD, UGT1A1
